Paper: PMC8261504 (part 69 of 183)
Source: Rummagene, which extracts columns of genes from supplementary tables. Genes are given as human symbols even where the study used another organism, and not in the table's order.

Column: ADVS-8-2101458-s013.xlsx-S_Table_8_3_GSE21032-Unnamed_212
Caption: Supporting Table 8.3  Click here for additional data file
Genes (390): ABCA1, ABCA3, ABCC3, ABCC4, ACOX2, ACTB, ADAP1, ADGRG1, ADGRL4, ADH4, ADHFE1, AFF4, AHCY, AK4, AKT1, ALAS2, ALKBH1, AMIGO2, AMOT, ANKH, ANKRD6, ANXA3, ANXA6, ANXA9, AQP9, ARID5B, ARIH2, ARMC6, ARNT2, ARRDC3, ASAP2, ASB3, ASNSD1, ATAD3A, ATP11C, ATP5IF1, ATP5PB, ATP6AP2, ATP8A2, AUH, B3GAT3, B3GNT2, B3GNT4, BARX2, BCAR1, BCAT1, BDNF, BLOC1S1, C1S, CACNB4, CAPRIN2, CASP3, CAST, CBLN4, CCDC172, CCDC59, CCL28, CCL5, CCNI, CD151, CD300A, CDC50A, CDC5L, CDCP1, CDH18, CDKL1, CEMIP, CENPH, CFAP206, CFLAR, CHAF1A, CHD8, CHRM2, CLASP2, CLK1, COL23A1, CPT1A, CRIP2, CRKL, CSNK1A1, CSNK1D, CSTF2T, CTH, CTPS1, CXCL12, CXCL16, CXCL6, CXCR3, CYP19A1, DCAF1, DCT, DDX17, DGKQ, DHCR7, DHRSX, DNAI3, DNAJC4, DNASE1L1, DNMT1, DNTT, DTNA, DUSP9, E2F1, EAF2, ECD, EDA2R, EDN1, EFHD1, EGFR, EHD4, EIF3A, EMG1, EMP2, EPHX1, ESRP1, ETV1, F11, FAM167A, FANCL, FARP1, FBXO6, FBXW2, FCRL1, FGFR1, FKBP9, FLNB, FN1, FREM2, FZD2, FZR1, GDA, GNA14, GNB1, GORASP1, GPT2, GTPBP4, GZMB, H1-4, HCFC1R1, HEATR1, HES1, HLTF, HNRNPR, HOXD11, HTRA3, HYOU1, IDE, IER2, IFI44, IGL, IL11, IL15, IL17RB, IL1RAPL2, IL24, IL2RA, IMPDH2, IQGAP1, IRF8, IRS2, IST1, ITPA, JADE1, JAG1, JRK, KANK4, KHSRP, KICS2, KIF11, KIF20A, KIF5B, KIR2DL4, KLHL36, KRAS, KRT16, LAMB4, LDB2, LGALS8, LHFPL2, LIMA1, LPL, LTF, LYST, MACROH2A1, MAGEA1, MANEAL, MAOA, MAP3K3, MAPK1IP1L, MAPK7, MAPK9, MAPRE2, MAPT, MBD4, MC5R, MCCC2, MCHR1, MCL1, MCUR1, METTL1, MOK, MORF4L2, MRPL15, MRPL3, MS4A4A, MTARC1, MTF1, MTMR12, MVP, MXD1, MYEF2, MYL9, MYO10, MYOM2, MYRF, N4BP1, N4BP2L2, NBR1, NCAN, NCR1, NDUFA5, NIPSNAP2, NME1, NPEPPS, NPM3, NQO2, NR2F1, NUB1, OR5W2, OR8H2, OSBPL6, OSR2, P2RY10, PAM16, PARP6, PARVA, PAX6, PAX9, PCDHB12, PCNA, PDCD6IP, PECAM1, PGF, PGGHG, PHKB, PIM1, PIN1, PIP4K2C, PLA2G2F, PLXNA3, POFUT3, POLI, POLR1B, POLR3K, POMP, PPBP, PPIH, PPM1D, PPP1R12A, PPP1R15A, PPP1R15B, PRPF6, PRSS23, PSMA4, PSMA7, PSMC3, PSMD12, PSMD6, PSMG1, PTGER4, PTPRZ1, PTTG1IP, PYCR1, PYCR3, RAB28, RAD23B, RAD54B, RARB, RB1, RBKS, RBM26, RFC5, RHOBTB3, RHOC, RIPK2, RNASEL, RNH1, RP2, RPL12, RPL18, RPS14, RPS6KA1, SACK1D, SAMHD1, SCD, SDCBP, SDHB, SEC31B, SERGEF, SERPINB5, SEZ6L, SFN, SH3KBP1, SHKBP1, SIK3, SKP1, SLC2A10, SLC38A9, SLC46A3, SLC48A1, SLC4A11, SLC67A1, SLC7A2, SLK, SMAD6, SMARCC1, SMCP, SMN1, SNRPB, SNRPD2, SNX10, SNX22, SOX9, SPDEF, SPI1, SPSB1, SPTBN5, SPTSSA, SQOR, SRSF11, SSR2, ST6GALNAC6, STK17B, SULF2, SYCP3, SYNC, TAC4, TAF11, TBC1D8, TBL2, TCERG1, TCP10L, TEAD3, TEX10, TEX19, TEX30, TINAGL1, TLK1, TLR2, TMEM132C, TMEM164, TMEM47, TMPRSS11D, TNIK, TPMT, TRIB1, TRIM24, TRIM25, TRIM33, TRMT6, TRMT61B, TRPC6, TSC22D2, TSKU, TSPAN13, TSPAN7, TTC1, UBE2H, UBR2, UNC5B, UPF3B, UQCRB, VARS1, VGLL4, XKR9, YWHAZ, ZBTB21, ZBTB39, ZFAND5, ZIC3, ZKSCAN5, ZNF106, ZNF136, ZNF227, ZNF274, ZNF33B, ZNF518A, ZNF770, ZRANB2, ZSCAN26

Column: ADVS-8-2101458-s013.xlsx-S_Table_8_3_GSE21032-Unnamed_213
Caption: Supporting Table 8.3  Click here for additional data file
Genes (386): ABCA1, ABCA8, ABHD2, ACTA1, AFG3L2, ALDOC, ANK3, ANLN, ANO2, ANXA6, AP1M2, ARHGEF40, ATP2A1, ATP5PF, ATP6V0A4, ATXN1, B4GALT1, BAIAP2, BAX, BAZ2B, BCAT2, BLNK, BOK, BUB1B, C19orf12, C1QL2, C3, CA9, CASK, CCL16, CCND2, CCR9, CD164, CD2, CD300A, CD74, CDC6, CDCA4, CDH11, CDH8, CDIP1, CDK1, CDK18, CDKN2C, CEP112, CEP192, CEP55, CFAP206, CHAF1B, CHML, CHPF, CHRM4, CHUK, CKS2, CLDN1, CLPB, CNN1, COL18A1, COL1A2, COL3A1, COL7A1, COPS6, CORO1A, COX8A, CPVL, CREB3L2, CSPG4, CSTF2, CTSA, CTXN1, CXCL11, CXCL9, CYB561, DAP3, DBF4, DEDD, DEDD2, DENND3, DHX38, DIAPH2, DIDO1, DNAAF9, DNAJC10, DPF1, DXO, E2F5, E2F7, E2F8, ECE2, EED, EGF, EI24, EIF3B, ELAC2, ELAPOR1, ELF3, EMB, EPHB6, ESM1, ESRP2, ESX1, ETS1, EVL, EVPL, FAF1, FAM43A, FAM86B1, FBXO41, FCGBP, FERMT2, FGF11, FKBP9, FLI1, FLT1, FOXO1, FOXO4, FRAT2, FRMD3, FURIN, FUS, FYB1, FZD1, GAA, GALNT11, GALNT7, GBE1, GCFC2, GEM, GJA1, GK3, GLRB, GNA14, GNAI1, GPATCH4, GPRC5A, GPRIN1, GPS2, GREM2, GRHL3, GSDMB, GSN, GSTM2, GSTM3, GTF3C5, HABP4, HAP1, HDAC2, HDAC3, HDGFL3, HGD, HLA-DRB1, HMGB1, HMGN3, HNRNPAB, HOXA10, HOXC5, HOXD13, HPCAL1, HTR6, IFI27L2, IFNAR2, IFT57, IKZF4, IL10RA, IL10RB, IL17RB, IL25, IL6, INTS6, IPO5, IQUB, IRF2, IRF9, ITGAV, ITGB7, JAG2, JMJD6, KANK2, KCNG1, KEAP1, KIR2DS1, KLKB1, KNL1, KPNA3, LAMA2, LASP1, LDHB, LGSN, LHFPL2, LIPE, LMNB2, LNPEP, LONRF1, LPAR2, LRP2, MAP1LC3A, MAP2K3, MAPKAPK3, MARCKSL1, MATN2, MBD1, MBOAT7, MCAM, MCFD2, MDFIC, MDK, MED15, METTL5, MGST1, MGST2, MISP, MLYCD, MMP15, MMP23B, MRPL15, MRPL4, MRPS18B, MS4A1, MSANTD2, MT1X, MTR, MTUS1, MYCBPAP, NCF2, NDUFA11, NDUFC2, NFIB, NFU1, NKAIN1, NLE1, NLN, NME1, NMUR2, NOS1, NR2F1, NXNL2, NXPE2, OLFML3, OLIG1, OR8H2, OR8H3, OTUB2, OTULIN, PAFAH1B3, PAPOLB, PARL, PCLAF, PCM1, PCNA, PCOLCE, PDE2A, PDPN, PGLYRP1, PHLDA1, PIEZO1, PIP5K1B, PKD1, PKIA, PLAC1, PLIN2, PNO1, POLL, POM121, PPFIBP1, PPIB, PPP2R5C, PRAG1, PRDM2, PRKAR1B, PROM1, PRSS35, PRSS41, PSMA5, PSMD10, PSMD4, PSTPIP1, PTCH1, PTER, PTMS, PTP4A2, PTPRR, QDPR, RAB38, RACK1, RAD9A, RALGDS, RAPGEF2, RASSF9, RBBP4, RBM11, RCL1, RECK, REEP3, RFTN1, RGS3, RGS4, RHOB, RIPK4, RNASE9, RNF34, RO60, RPAIN, RPL32, RPS15, RPS2, RPS6KA2, SATB2, SDC4, SDHAF2, SEC13, SEMA4C, SERINC3, SERPINB6, SERPINH1, SESN2, SF1, SFT2D3, SH3BGRL3, SH3GLB1, SIK1, SIRT1, SIX5, SLAMF7, SLC17A2, SLC1A1, SLC25A23, SLC25A4, SLC2A5, SLC44A3, SLC4A11, SLC7A5, SLC7A6, SLC9A6, SLF2, SMC3, SNRPF, SNX2, SOS1, SPATA6, SPMIP5, SRP9, ST8SIA3, STAMBP, STX5, SUCO, TASOR2, TCF3, TCL1A, TEX264, TFDP1, TFF2, TIMM17A, TIMM8B, TKT, TLE3, TLR3, TMEM45B, TMEM97, TMSB15A, TNFAIP3, TNFAIP6, TPBG, TPGS2, TRPA1, TULP4, TXNIP, UBR2, UHRF1, UNC13D, VAMP8, VASP, VDAC1, VSTM4, WAPL, WEE1, WWP2, YES1, ZBTB43, ZBTB8B, ZEB2, ZMAT1, ZNF185, ZNF432, ZNF436, ZNF641, ZNF91

Column: ADVS-8-2101458-s013.xlsx-S_Table_8_3_GSE21032-Unnamed_214
Caption: Supporting Table 8.3  Click here for additional data file
Genes (383): AATF, ABCA2, ABCB4, ACO2, ADAM19, ADTRP, AGMAT, AGO2, AHCYL1, AJUBA, ALOX5, ANK1, APPL1, AQP9, ARHGAP25, ARHGDIB, ASCL2, ASPDH, ASPSCR1, ATG10, ATP2C1, ATP5MC3, BAIAP2, BBS1, BICD1, BMS1, BOP1, BRMS1, C1QB, C1orf54, CA11, CA5B, CACNG1, CACNG4, CARD10, CCDC18, CCL13, CCL14, CCNB1IP1, CCNH, CD1B, CD63, CD8B, CDC42EP5, CDCP1, CDK4, CDKN1A, CDKN1C, CENPE, CENPO, CEP55, CHMP2A, CHRM3, CHRND, CLC, CLIP2, COL11A1, CPA1, CPNE5, CPOX, CREB3L4, CTSZ, CUL5, CUL7, CYB5D2, CYTH3, DARS1, DBP, DCP2, DDB2, DDIT3, DDX6, DHX36, DLG4, DNAJA4, DPH5, DUSP5, DUT, DXO, DYRK1A, E2F3, EAF2, EGFL6, EGLN3, EID2, EIF2AK3, EIF3C, EIF4A1, EIF5, EMC6, ENPP2, EPB41L4A, EPHA3, EPHB3, EPM2AIP1, F3, FABP4, FAM234B, FDX1, FEM1C, FES, FILIP1L, FJX1, FMO2, FNDC3B, FNIP2, FRAS1, FRMD5, FUBP1, FUT7, GALNT1, GATD3, GBA1, GDF15, GFPT1, GFRA1, GHITM, GIMAP2, GINS4, GK5, GNA11, GNAQ, GNB2, GPD1L, GPX2, GRHL1, GRIK2, GTF2E2, GTF2I, GTF2IRD1, GTF3C4, GUCY2C, H3-3A, HACD2, HACD4, HDAC3, HDLBP, HEXIM1, HMBS, HMGA1, HMGN3, HNRNPM, HOXD11, HOXD9, HSD11B1, IARS1, ICAM3, IDH3A, IFI6, IFIH1, IGFBP1, IGSF3, IL10RB, IL1R1, IL1RAPL1, IL26, IL32, INA, IPO5, ISG20, ITGB1, ITGB2, JAK1, JUND, KCNH4, KCNMB1, KIF1A, KIR2DS2, KIT, KITLG, KLF2, KLF9, KNG1, LCP2, LGALS3, LGI3, LIMA1, LINGO1, LMO1, LPL, LRATD1, LRCH4, LSS, MACROD1, MAGEA10, MAGEH1, MAMLD1, MAN2B1, MANF, MAPKAPK5, MATN1, MATN2, MBNL2, MED15, MEDAG, MEIS1, MFGE8, MGMT, MICU2, MKI67, MLN, MPP3, MPV17, MRPL37, MRPS15, MUC16, MUC3A, MYRF, NDUFS3, NECTIN2, NELL2, NF2, NFIC, NFKBIE, NIPSNAP1, NKG7, NPTX1, NRGN, NSMF, NUFIP2, NUP153, NUP85, NXF1, NXNL2, OR10G9, OR8H3, OSMR, P2RX5, P2RY14, P4HA2, PACC1, PADI4, PAMR1, PANX2, PCOLCE2, PCYT1B, PDE1A, PDE4B, PDE6D, PDP1, PEX11A, PHC2, PHLDA1, PID1, PIGK, PKNOX2, PLCB3, PLCL1, PLD1, PLS3, POLM, POLQ, POLR3E, POM121, PPARA, PPFIBP1, PPP1R16B, PPP1R3B, PRF1, PRMT2IP, PSMA6, PSMB9, PSMD13, PSMD4, PTDSS2, PTGIR, PTGIS, PTP4A3, PTPRD, PTPRR, PYY, RAB13, RAB32, RAI2, RBKS, RBL1, RCAN1, RCN1, RCOR3, RER1, RETREG3, RFC5, RGL1, RHEX, RNASE7, RNF125, RNF7, RNH1, RPA1, RPL22, RPL26L1, RPS15A, RPS6KA3, RRBP1, S100A16, S100A3, SAR1B, SAT1, SCAMP5, SCNN1A, SDCBP2, SDHAF3, SEC31A, SEMA3E, SEPHS2, SERINC2, SERPINB11, SERPINB7, SET, SFN, SFXN2, SGK1, SH2D3A, SH3D19, SHC1, SIX1, SKA1, SLAMF1, SLC15A3, SLC25A1, SLC25A14, SLC25A16, SLC25A40, SLC2A5, SLC33A1, SLC38A1, SLC7A11, SLPI, SNRPA, SOX8, SP100, SPATA13, SPOCK1, SPRY2, SQSTM1, SSR4, STC2, STK32C, STX7, TADA2A, TBC1D15, TFDP1, THUMPD1, TIMM22, TLR4, TLR6, TM4SF1, TMED10, TNFAIP6, TNK2, TNNT2, TNS3, TOGARAM2, TPGS2, TPM1, TPP1, TRAM2, TST, TUBA1A, TYSND1, UBN2, UGCG, UGT1A6, UNC5A, UPP1, UQCR10, UQCR11, USP24, USP38, UTP11, VASP, VBP1, VTI1A, WARS1, ZDHHC3, ZFP42, ZG16, ZNF224, ZNF267, ZNF350, ZNF589, ZNF606, ZNF804A

Column: ADVS-8-2101458-s013.xlsx-S_Table_8_3_GSE21032-Unnamed_215
Caption: Supporting Table 8.3  Click here for additional data file
Genes (378): A4GALT, AACS, AAK1, ABCC3, ACACA, ACKR3, ADH4, ADM, AFAP1L1, AGFG1, AGTRAP, AKT3, ALAD, ALKBH7, AMD1, ANKRD6, ANP32B, ANXA7, AQP1, ARG2, ARHGEF26, ARHGEF6, ARID1A, ARL17A, ASPH, ASPM, ASPRV1, ASPSCR1, ASRGL1, ATF2, ATP13A3, ATP2B3, ATP2B4, ATP2C1, ATP5MC3, ATP6V1B2, ATP6V1D, ATRN, BAK1, BANF1, BCL2, BCL7B, BCLAF1, BHLHE40, BLVRB, BMAL1, BMAL2, BNIP3, BUB1, C11orf71, C3orf38, CACNA1D, CALM1, CALR, CAMP, CAMSAP1, CAP1, CAPN1, CBR1, CCL8, CCM2L, CCRL2, CCT7, CD300LB, CD3D, CD44, CD55, CDC42EP3, CDHR1, CDK11A, CDK4, CEP350, CGN, CHST2, CITED2, CKS2, CLK1, CLPTM1L, CNKSR3, COA6, COL5A2, CRABP1, CRHR2, CTNNA1, CX3CR1, CYB561, CYP2C9, DAD1, DCAF6, DCAKD, DCPH1, DDB2, DDIT3, DESI1, DHCR7, DHFR, DHODH, DLC1, DNPH1, DOCK6, DOK4, DSG2, DSP, DST, DUT, ECE1, EDEM1, EEIG1, EFNB2, EIF2S1, EIF3D, EIF4H, ELK3, ENO1, ENTREP1, EPHA1, EPOR, EPS15L1, ERF, ESM1, EXO1, F5, FABP2, FARSA, FBLN7, FCGR3B, FCN1, FGD3, FGFR3, FHL2, FKBP7, FXR1, FXYD3, GADD45A, GALNT1, GBX2, GCNT2, GINS2, GORASP2, GPM6B, GPR18, GRAMD2B, GSR, GTF3C3, GYS2, H2BC11, H4C2, HERC1, HEXA, HHEX, HLA-C, HMGA1, HNRNPC, HNRNPD, HPRT1, HSD11B2, HSPA6, IDO1, IGFBP3, IL10, IL3, IL6ST, ILRUN, INHBA, INTS12, IP6K1, IQCE, ISOC1, ITPR1, JAG1, KCTD13, KIF23, KIR3DL1, KIT, KLC1, KLF8, KLHL21, KLHL29, KMT5C, L1TD1, LBH, LCN2, LDLRAD3, LIMK2, LRP12, LTB4R2, MAGED1, MAML1, MANSC1, MAP1B, MAP3K12, MAP3K14, MAP4K4, MAPK13, MAPKAPK3, MAT2A, MDN1, MN1, MORF4L1, MREG, MRTFA, MSX1, MTNR1A, MVP, NALF1, NAV3, NCLN, NDFIP2, NDUFB2, NFATC1, NFATC4, NFIB, NFIL3, NME1, NNMT, NOSTRIN, NOTCH2, NQO1, NR3C1, NT5E, NTS, NUDT4, OPN3, OR5D14, OR5T1, OR5T3, ORAI2, OSTM1, P2RX3, PA2G4, PARM1, PCDHAC1, PCID2, PCLAF, PCSK7, PDHB, PDZK1, PFDN6, PFN1, PIN4, PIPOX, PKM, PLCL2, PLCXD1, PLGRKT, PLK4, PLOD1, PLXNB1, PMAIP1, PMS1, PNMA1, POGLUT1, POLI, POR, POU6F1, PPIH, PPM1G, PPOX, PPP1R11, PPP1R12A, PRAME, PRDX5, PRKAB2, PRKAR2B, PRKCA, PRKCB, PRKDC, PRKG2, PRPS1, PSMA7, PSMB2, PSMD6, PSMG1, PTAFR, PTBP1, PTPN3, PTPRM, PTTG1IP, QSOX1, RAE1, RANBP2, RBL2, RBM14, RBX1, RFC4, RFK, RHEX, RHOB, RNF38, RPL34, RPL35A, RPLP2, RPS16, RRAS, RRP1, RTN4, SAMD5, SAR1B, SCAMP2, SDC4, SELPLG, SEPHS2, SERPINB8, SESN3, SFRP2, SIDT1, SIM2, SKAP1, SLC14A2, SLC25A13, SLC25A16, SLC25A27, SLC25A37, SLC28A2, SLC2A6, SLC36A3, SLC37A4, SLC6A12, SLC6A5, SLC9A7, SMAD6, SMARCD2, SMIM43, SORBS2, SOX11, SP3, SPAG9, SPI1, SPINT2, SPO11, SPTLC1, SPTSSA, SQSTM1, SRSF5, SSR4, ST8SIA1, STAT1, STK24, SULF1, TAOK2, TAPBPL, TBC1D22A, TBX20, TBX3, TCEAL4, TENT5A, TFCP2, TFDP2, TGIF1, TK1, TLR1, TLR5, TMEM242, TMEM63B, TMEM97, TMPRSS15, TNFRSF4, TSPYL4, TTF2, TTK, UBB, UBE2S, UHMK1, UQCC3, UROS, USP20, USP48, VANGL1, VDAC2, VDAC3, WARS1, WDR1, WWP1, YPEL5, ZBED8, ZBTB10, ZKSCAN5, ZNF444

Column: ADVS-8-2101458-s013.xlsx-S_Table_8_3_GSE21032-Unnamed_216
Caption: Supporting Table 8.3  Click here for additional data file
Genes (367): ABCB8, ACLY, ACP5, ACP6, ACSM2B, ADNP, ADRA2C, ADRM1, AGPAT2, AHR, AHSA1, AK2, AKAP17A, APP, AR, ARG2, ARMC8, ARSA, ATF3, ATG12, ATP5MJ, ATP6V1D, AVPI1, AZGP1, BAG1, BAMBI, BARHL2, BCL2L13, BCL3, BHLHE41, BMI1, BTBD6, BTG1, BTG2, C1QA, C1QC, C6orf62, CA12, CA2, CACNA2D3, CACNG3, CALCOCO2, CAPG, CASP9, CBX2, CCDC102A, CCDC69, CCL23, CCN1, CCNB1IP1, CCND1, CCND2, CCNE2, CD1D, CD209, CDC20B, CDC42, CDC42EP3, CDCA3, CDKN1B, CELSR2, CENPI, CHKB, CHN1, CHN2, CIRSR, CISD1, COMMD4, CREB1, CREM, CRIP2, CRTC3, CRYGS, CSF1R, CSNK1D, CTDSPL2, CTSB, CXCL6, CYBRD1, CYP2C18, CYSLTR2, CYTH1, CYTIP, DAAM1, DDIT4, DEAF1, DECR1, DHRS3, DKK1, DKK3, DNASE1, DONSON, DPP6, DPY19L1, DYRK2, ECHS1, EEIG2, EIF3F, EOGT, EPHA2, EPHA4, EPS15, ESCO2, EYA4, FAM162A, FAM3C, FAM53B, FANCI, FBRSL1, FGD4, FGF13, FKBP5, FKBP6, FLT1, FMNL1, FYN, FZD10, GAN, GBP2, GCA, GDF3, GEMIN8, GIPC2, GLUD1, GPNMB, GPR183, GPSM2, GTPBP3, GTPBP4, GZMH, H4C11, HDGF, HERC5, HERPUD1, HGF, HLA-B, HMGCR, HMGXB4, HOXB2, HR, HSPA1B, HTR4, IBTK, IDE, IDS, IFI16, IFI27, IFIH1, IGF1R, IGF2R, IKZF3, IL10RB, IL11, IL1B, IL1RAP, IL34, INHBA, INSL4, INTS15, IRS4, ITGB2, ITGB4, JMJD6, JUNB, KALRN, KANK3, KIF11, KIF4A, KIR3DL2, KLF3, KLK8, KRAS, KRT19, LAT2, LHX9, LIFR, LPP, LYPLA1, LYST, MAMLD1, MAZ, ME1, MECP2, MEPCE, MET, MOB4, MOCS1, MOGS, MRPS10, MT2A, MTNAP1, MTNR1B, MXRA8, MYBPC1, MYC, MYL11, MYO1D, MZT1, NDNF, NEDD4, NKG7, NOLC1, NOMO1, NPY2R, NREP, NRP1, NSUN4, NTMT1, NUDT14, NUP205, NUP214, OAF, OMD, OR5T1, OR5T3, OTC, PACSIN2, PARP3, PATZ1, PDGFRL, PDP1, PDZRN3, PEX2, PFKL, PFN2, PGLS, PGLYRP1, PHF14, PHF19, PIGP, PIP4K2A, PIR, PITPNM1, PITPNM3, PJA2, PLXNA3, POLD3, POLE4, POLM, POLR1B, POLR1C, POLR2L, POMT1, POP4, PPA2, PPM1D, PPP1R7, PPP2R2D, PRICKLE1, PRIM1, PRNP, PSD3, PSMB1, PTGES2, PTH1R, PTH2, PTN, PUM2, PUS7L, QKI, RAE1, RAF1, RAI14, RALB, RANBP2, RARS1, RASGRF1, RDM1, RFLNB, RGL1, RGS1, RHCG, RHOB, RIDA, RINL, RNF13, ROBO3, RPL36, RPS17, RRAGA, SAMD11, SCAF11, SDF4, SEH1L, SELENOP, SEMA6D, SEMA7A, SERINC2, SERPINA3, SERPINB9, SH3BGR, SHCBP1, SLC16A3, SLC2A3, SMAD6, SMPDL3B, SNRNP200, SNRPD2, SPACA7, SPP1, SPRY3, SPSB3, SPTA1, SREK1, ST13, ST3GAL2, STAT1, STAT2, SULT1C2, SYCE2, SYCP3, TAAR8, TACC1, TAF13, TAGLN2, TARDBP, TBXA2R, TCF4, TFPI, TGDS, TGFBR2, THRA, TK1, TM2D3, TMCO1, TMEM187, TMEM258, TMEM45A, TMEM45B, TMEM89, TMPRSS13, TNC, TNFSF10, TNNI3K, TOM1L1, TOMM40, TPX2, TRAPPC6A, TRIM47, TST, TTC39A, TTK, TUBA4B, TUFT1, UBE2H, UBXN1, UCP3, UNC5B, VPS13A, VPS8, WDR48, XAF1, ZBTB35, ZDHHC16, ZFAND5, ZFTRAF1, ZHX2, ZIC3, ZNF14, ZNF180, ZNF22, ZNF281, ZNF302, ZNF385D, ZNF468, ZNF704, ZNF706

Column: ADVS-8-2101458-s013.xlsx-S_Table_8_3_GSE21032-Unnamed_217
Caption: Supporting Table 8.3  Click here for additional data file
Genes (371): AARS1, ABCC10, ABCF1, ABHD3, ACADM, ACKR3, ADRB2, ADSS2, AHCYL1, AHNAK2, AHSP, AKIRIN2, ALDH4A1, ALG13, ALPL, AMIGO3, ANKRD10, ANKRD37, ANXA5, AP1B1, ARHGAP15, ARHGAP27, ARHGAP29, ARHGAP30, ARHGEF1, ARHGEF12, ARIH2, ARSB, ARX, ASAH1, ASNS, ASS1, ATMIN, ATP1B1, ATP5MK, ATP6V1H, ATP8B1, ATRN, BARD1, BATF, BRINP2, BRIX1, BRS3, BTBD10, C17orf78, C1QL1, CALM2, CAMK2D, CAPZB, CASD1, CBFA2T3, CBX4, CCDC57, CCNE2, CCNH, CCNT2, CD2, CD68, CDA, CDC20, CDH3, CDK5R1, CDKN3, CEBPD, CENPE, CEP104, CEP170B, CFAP95, CHI3L1, CHMP1A, CILK1, CLDN4, CLGN, CLIC4, CMPK2, CNOT10, CNR2, COL18A1, COL4A2, COL4A6, CPSF1, CRYGB, CRYGS, CTH, DDIT3, DDX3X, DDX49, DGKA, DHX38, DNM1, DOCK9, DPEP3, DPP4, DUSP5, DYNC1H1, DYNC2I2, EBP, ECT2, EGLN2, EHD2, EIF3G, EIF4G2, EPB41, EPB41L2, ERN2, F2RL2, FAM110A, FAM149A, FANCC, FBXO9, FCN1, FDX1, FGL2, FOLR1, FPGT, FRZB, FSCN1, FTHL17, FUT7, FXYD7, GABRG1, GADD45B, GBP4, GCNT4, GDF15, GFAP, GFPT1, GINS2, GNPNAT1, GNRHR, GOPC, GTF2IRD1, GTF3C2, HCFC1, HEXIM1, HIRIP3, HJURP, HMGCR, HOXA1, HPRT1, HSF2, HUNK, ID1, ID2, IER3, IFIT5, IGSF6, IL2RG, IL3RA, IL4, IL6ST, INSM1, IRF7, ITIH2, ITPRID2, JAK2, KBTBD7, KCNB1, KCNQ1, KCTD20, KIFC1, KLHDC8B, KLRC1, KYNU, LAGE3, LBR, LCN2, LDHA, LDOC1, LENG8, LIF, LIMCH1, LIME1, LOC389831, LPAR5, LRP6, LRRC27, LUM, LY6E, LYPLA1, MAB21L2, MAP1LC3B, MAP4K1, MFSD6, MGARP, MKI67, MMD, MOB4, MPZL2, MRPL19, MRPL20, MRPL27, MRPS18C, MSR1, MTF2, MTMR11, MXD1, MYB, MYBL2, MYLK, NBN, NCAPG2, NCOA1, NCOR2, NCS1, NDUFA10, NDUFS8, NFIA, NFKB2, NIF3L1, NINL, NIP7, NMB, NME1, NPPB, NPTX1, NR2F6, NRBP1, NT5E, NUDT2, NUP155, OAS1, OAT, OGG1, OR5T2, OR8K1, OSM, OVOL2, PAK2, PARD3, PCDHA2, PDCD1LG2, PDE4DIP, PDRG1, PDZRN3, PHGDH, PIK3R3, PITPNA, PITX1, PLAG1, PLAGL1, PLAT, PLK1, PMM1, POLI, POMT1, PPP1R14B, PRKCA, PRNP, PROC, PRSS54, PSMB2, PSMB9, PSTPIP1, PTAFR, PUDP, PYGL, RAN, RANBP2, RAPH1, RB1, RFC2, RFC4, RFX5, RGS2, RIC8B, RND3, RPL15, RPL39, RPN1, RPS17, RPS18, RRAGD, RRM2, RSBN1, RTCA, RUNX1T1, RWDD3, SAMD1, SAMD15, SAMD4A, SATB2, SC5D, SDHD, SEMA3C, SEMA6C, SERINC2, SERPINA1, SERPINC1, SERPINF2, SGK1, SHB, SIPA1, SLA, SLC16A3, SLC1A1, SLC20A2, SLC23A2, SLC25A53, SLC30A3, SLC44A2, SLC4A9, SLC6A4, SMARCD1, SMUG1, SNAI3, SNU13, SNX27, SOX17, SP6, SPATA2L, SRD5A1, SRF, SRRM1, ST6GAL1, ST6GALNAC4, STAT3, SUPV3L1, SYTL1, TAB1, TAF11, TCF4, TDO2, TDRD6, TEX261, TGIF2, THEMIS, THRB, TIMELESS, TLCD3B, TLR8, TMEM100, TMEM97, TNFAIP3, TNFRSF10B, TNFRSF11B, TOE1, TOM1, TOMM40, TPGS2, TPM2, TPP1, TPPP3, TRABD, TRAPPC3, TRIM11, TSPAN18, TSPY1, TTPA, UBE2I, UBE2N, UBR5, UBXN2A, UBXN8, UCK2, UCP3, UNC5B, USP25, USP34, VCAN, VPS9D1, VWA8, WWC2, XYLT2, YARS2, YLPM1, ZMIZ2, ZNF213, ZNF589, ZNF599, ZNF629

Column: ADVS-8-2101458-s013.xlsx-S_Table_8_3_GSE21032-Unnamed_218
Caption: Supporting Table 8.3  Click here for additional data file
Genes (362): ACADM, ACOT4, ADAM8, ADGRF4, ADH5, ADSS1, AEBP1, AFP, AGPAT2, AHI1, AIM2, AK1, AMY1B, ANKRD12, ANKRD33B, ARB2A, ARHGAP10, ARHGAP29, ARHGEF1, ARHGEF2, ARHGEF25, ARPC5, ARRB1, ASPHD2, ATG13, ATP5MC1, ATXN3, AUTS2, AXL, B3GAT3, BBX, BCAT1, BEND3, BEX4, BID, BIRC3, BPGM, BRMS1L, BTG3, BTRC, C10orf88, C1QB, C8orf82, CA5A, CACNA1G, CALM3, CANX, CCDC47, CCDC69, CCL19, CCNG2, CCR1, CCRL2, CD14, CD86, CDC27, CDK11A, CDKN3, CDV3, CEBPD, CELF2, CFL2, CHERP, CHTF8, CIMAP1B, CLPP, CNN2, CNR1, CORO1A, CPXM1, CRY1, CSN3, CTBS, CTDSPL, CTSH, CTSS, CXCR4, CYP1A1, CYP27A1, DAG1, DAPK3, DCBLD2, DDHD2, DERL2, DHTKD1, DHX9, DIS3L, DMPK, DNAJC12, DOCK9, DPF3, DRC4, DTX3L, DUSP6, EFNA1, EIF3E, EIF3H, EIF4A3, EIF4G1, ELF3, ELOB, ELOVL7, ENDOD1, ENO1, EPCAM, EPHB2, ERC2, ERCC4, ERO1A, ETS2, ETV3, FAM120A, FCER1G, FDFT1, FGF12, FLOT1, FOCAD, FPR1, GALNT12, GLA, GPATCH2L, GPR171, GPX3, GRK5, GSR, H1-2, H2AX, H2AZ2, H2BC17, H3C4, HEBP1, HEXB, HLA-DRB4, HMMR, HNRNPA3, HNRNPH1, HNRNPK, HPCAL4, HS6ST1, HSPA1L, HSPBAP1, HYLS1, IDO1, IFIT1, IFRD2, IGF2R, IKZF1, IL13RA1, IL3, IL33R, IL5, JAM3, KATNA1, KCNC1, KCNMA1, KCTD12, KIDINS220, KIF22, KIF23, KLHL2, KLRD1, LATS1, LEMD2, LGALSL, LRP2BP, LYL1, LZTS2, MAP3K5, MARK4, MCMBP, MCTS1, MDM4, MED27, MITF, MKRN1, MOCS2, MPZL2, MRAS, MSH4, MT2A, MTTP, MYBL2, MYOF, NBN, NCAPD3, NCOA4, NCOA6, NCS1, NDUFAB1, NDUFB10, NETO1, NFATC4, NGF, NMBR, NME1, NNAT, NOSIP, NQO2, NR1H2, NR2E1, NUFIP2, NXT1, OR56A4, OR5M9, PAQR5, PAQR6, PBX1, PBXIP1, PC, PDIA3, PDIA5, PDK4, PDPR, PDZD11, PEMT, PFKP, PI4KB, PIGF, PIK3R1, PIP4K2C, PIPOX, PITPNC1, PKLR, PLK4, PPP1R10, PPP3CB, PRDM1, PRKDC, PROCR, PSMB3, PSMB9, PSMC2, PSMC3IP, PTGDR, PXMP2, QKI, RAD50, RAE1, RALGAPA1, RALGDS, RASSF9, RBM15, RBM34, RBM8A, RCL1, RETREG2, RFC3, RGPD1, RHOH, RNASET2, RNF41, RPA3, RPS19, RPS6KB1, RRAGD, RRP1, RSPO3, RSRP1, SAMD10, SCD5, SCN1B, SEC61A2, SEL1L3, SELPLG, SEPHS1, SERPINA10, SERPINB1, SERPIND1, SERPINE1, SESTD1, SH3BP1, SIGIRR, SLC11A2, SLC18A2, SLC1A2, SLC22A23, SLC25A33, SLC26A4, SLC31A2, SLC35D1, SLC41A2, SLC6A6, SLCO3A1, SLF2, SMARCA2, SMIM19, SNX7, SOX13, SPIC, SPNS1, SPRR1B, SPRR2B, SQSTM1, SRF, SRM, SRSF10, ST3GAL5, STARD7, STAT5A, STMN1, STMN3, STOM, STS, STUM, SUGCT, SULF1, SYK, SYNE3, TAB2, TACC3, TACSTD2, TBC1D31, TCF25, TFAP2C, TFAP4, TFPI2, TIAM1, TJP1, TLK2, TMA16, TMCO6, TMED9, TMEM123, TMEM39A, TMEM87A, TMEM97, TMSB15A, TNF, TOM1L1, TPGS2, TPST2, TTC1, TUBB2B, TYROBP, UBL3, UGP2, UROD, VAPA, VGLL2, VPS13D, VSIG2, WDR62, WIPI2, WWC1, ZBTB17, ZBTB25, ZC4H2, ZFY, ZMYND11, ZNF117, ZNF14, ZNF185, ZNF286A, ZNF433, ZNF536, ZNF565, ZNF574, ZNF581, ZNF717, ZNF785, ZNRF2, ZNRF3

Column: ADVS-8-2101458-s013.xlsx-S_Table_8_3_GSE21032-Unnamed_219
Caption: Supporting Table 8.3  Click here for additional data file
Genes (359): AAAS, ABCB7, ABCC3, ACSS3, ADARB1, ADD3, AHCYL2, AIP, AK5, AKAP12, ANKRD28, APOBEC3A, APOE, ARHGAP19, ARHGAP20, ARL3, ARL6IP6, ARPC4, ARSB, ARSL, ASGR1, ATAD2B, ATP5MC3, ATP5MG, ATP6V1C1, ATP8A2, ATRX, B3GALNT1, B3GNT5, BARX1, BCKDK, BCS1L, BEGAIN, BET1L, BMAL2, BORCS7, BPGM, BTN3A3, BZW2, C1QC, C5orf24, CAP2, CBR3, CCL16, CCNB1, CCNB2, CCND2, CCT2, CD82, CD93, CDC34, CDH1, CDH11, CDH18, CDH5, CDK6, CDK7, CDS2, CEACAM1, CEP170B, CEP76, CETN3, CHML, CIBAR1, CIMIP4, CLCA1, CLEC2B, CNIH4, CNN1, CNR1, COX6A1, COX6B1, COX7A1, COX7A2, CPOX, CPPED1, CRYAB, CSTF3, CTSC, CTU2, CUL3, CXCL5, CXCL6, CYB5R1, CYFIP2, CYP2R1, CYSLTR1, DCTD, DCX, DDB2, DEFB136, DHFR, DLG2, DNAJC16, DTWD1, DTX3L, DUSP4, DUSP6, DYRK4, EGLN3, EGR1, EIF3I, EIF4EBP1, EPHB4, EPN3, EPRS1, EWSR1, FBXL19, FBXO28, FBXW7, FGF9, FKBP1B, FMNL2, FOSL1, FOXP1, FUBP3, FUOM, FXYD2, FXYD3, FZD5, GALNT14, GEM, GFPT2, GH2, GINS1, GJA1, GLO1, GOSR1, GPR37, GRAMD1B, GSTA2, GTF3C6, HIKESHI, HOMER3, HOXB3, HOXC9, HYLS1, ICAM1, ID2, IFI30, IFITM2, IFT43, IL2RG, IL36G, IL6, IRAK4, ISG20, ITIH3, KCNK1, KLC1, KLF10, KNG1, KPNA5, KRAS, KRT7, KYNU, LAMA2, LAMA3, LARGE1, LBX1, LGALS1, LGALS4, LIPE, LRCH2, LRRC10B, LY86, MACROD1, MAFB, MAPK11, MAT2A, MBP, MCM5, MCM6, MED22, MEOX2, MINDY3, MMP19, MMP2, MOAP1, MORC2, MPDZ, MPG, MRE11, MRGBP, MRPL13, MT1A, MTF1, MTFR1, MTHFD2, MTMR2, MYCL, MYO1F, NACA, NDC1, NDEL1, NEK6, NEK7, NIBAN1, NINJ1, NIPBL, NOL11, NPR3, NPY, NRG1, NRIP3, NTF4, NTN3, NUAK1, OLFML3, OR5B21, OR9G1, OSBPL1A, OSBPL9, P2RX5, PAK2, PBDC1, PCDH7, PDK2, PDPN, PFKM, PGAP1, PHF20, PHKG2, PHYHD1, PIGT, PKM, PLCG1, PNISR, POLR3K, POP7, POU4F3, PPA2, PPP1R12B, PPP1R18, PPP2R5E, PPP4R3A, PRDM8, PRKCH, PRRT3, PRSS3, PSEN2, PSMB4, PSMD14, PSTPIP1, PTGER1, PTP4A3, PTPRB, PTPRF, PTPRJ, PUM1, PXDC1, QKI, R3HCC1L, RAC3, RACGAP1, RADIL, RANGAP1, RAPGEFL1, RASSF9, RBBP5, RELA, RFC4, RGL1, RGMB, RNF141, RNF185, RNF4, ROBO1, RPL13A, RPL37, RPL7A, RPRD2, RPS14, RPS20, RPS6KA1, RPS6KA5, RRAGA, RRM2, RSRP1, S100A3, SCAMP2, SCGB1D2, SECISBP2, SERPINE1, SERPINE2, SFMBT2, SFPQ, SH3GLB2, SHROOM1, SLC16A3, SLC16A5, SLC1A3, SLC25A44, SLC2A6, SLC67A1, SLC9A7, SLIT3, SMDT1, SNAPC2, SNRNP40, SORL1, SOSTDC1, SPC25, SPOCK1, SRSF7, STAT3, STAT5B, STK38, SUMO2, SUPT5H, TDG, TDRKH, TEX2, THNSL1, TIRAP, TLE4, TLK1, TLR4, TMEM212, TMEM65, TMEM97, TMX4, TNFRSF19, TNPO2, TNRC18, TPMT, TPT1, TRIM38, TRIM59, TRMU, TRNAU1AP, TROAP, TRPC3, TSC22D4, TSLIG3C, TSPAN5, TST, TTLL7, TUFT1, UBE2D1, UGP2, USP12, USP39, USP9X, VASN, VBP1, VPS52, VSNL1, VWA8, WAC, WEE1, WIPF1, WWC1, XPC, YBX3, ZFYVE16, ZMIZ1, ZNF415, ZXDB

Column: ADVS-8-2101458-s013.xlsx-S_Table_8_3_GSE21032-Unnamed_220
Caption: Supporting Table 8.3  Click here for additional data file
Genes (353): AADAC, ABCA4, ACACA, ACP1, ACSM3, ADAMTS6, ADNP, AGPAT3, AGR2, AGRN, AIP, AKAP1, ALB, ALDH1A3, ANKH, ANKRD11, ANKRD36, ANXA6, APOL1, APOOL, ARID2, ARRB1, ARSF, ARVCF, ATMIN, ATP1A1, AURKB, BAK1, BBLN, BCL6, BIN3, BNIP1, BRAF, BRCA1, BST1, BTD, C1S, C3, C3orf70, C6orf120, C9orf72, CAB39L, CALCR, CARD11, CASP1, CASP8AP2, CCL20, CCNG2, CD320, CD46, CD99, CELSR1, CEMIP, CEP19, CFAP298, CFD, CGNL1, CHAF1A, CIP2A, CNN1, CNN2, COX5B, CREM, CRHR2, CRISP2, CRP, CSE1L, CSNK2B, CSPP1, CTDSPL2, CTSC, CUL2, CYB5B, CYP2S1, DAPK1, DEK, DENND1B, DHRS3, DKK1, DNAJB12, DNAJC17, DNM1, DSCAM, DUS4L, EBP, ECHDC2, ECM1, EDAR, EGFR, EIF1B, EIF3J, EIF4B, EIF4E, EIF4G1, ELL2, EPB41L5, ERBB2, ERP44, ESPL1, ESPN, ETV1, F9, FANCF, FBXL18, FBXW11, FGF1, FKBP4, FMO1, FNDC3A, FTL, FYB1, GABRA1, GADD45A, GALNT3, GALNT7, GATA2, GEMIN6, GGTA1, GHITM, GNG13, GPM6B, GPN2, GUCD1, H3C14, HAUS3, HDAC5, HHAT, HIPK3, HK2, HNRNPAB, HNRNPR, HSD11B1, IER3, IFIT1, IFITM2, IGF1R, IL7, IL7R, IPO7, IRF6, ITGB6, JTB, KALRN, KIF11, KIF23, KIF3C, KLF12, KLHL27, KRT17, KRT6B, LARP6, LARP7, LCP1, LDHAL6B, LEMD3, LILRB2, LIPG, LMNB1, LMTK2, LOXL4, LPAR2, LRATD2, LTB, LTBP4, LYL1, MAGEC2, MAN1A1, MAP2, MAP2K7, MAPKAPK2, MAPRE2, MARCKS, MAT2B, MBD4, MCAM, MED25, MET, METTL3, MID2, MKNK1, MLH3, MN1, MNDA, MRPL48, MT2A, MTMR4, MVB12B, MX1, MYBL2, MYC, MYO6, MYPN, NDUFS6, NDUFV2, NEK4, NETO2, NF1, NMB, NOL11, NOTCH4, NPTX2, NPY1R, OAZ3, OLFM3, OR56A1, OR5AK2, ORC6, OXA1L, PAQR5, PCDHGA10, PDIA3, PDX1, PFDN6, PHLDA2, PIGP, PIMREG, PITPNM3, PLIN1, PLPPR1, PLSCR2, PMM2, PNN, POC1A, POLR2E, PPP1R14B, PPP6R3, PRCC, PROS1, PRPS1, PSMB5, PSMD4, PTGER2, PTHLH, PTTG1, PUM3, QKI, RAD51AP1, RAE1, RALA, RALGPS1, RANBP1, RASGRP2, RASSF7, RBX1, RCBTB2, RDH13, REEP3, REG1A, RFC5, RFTN1, RGCC, RHOA, RIBC2, RIN2, RPL22, RPS21, RPS23, RSPO1, RTL8C, SAE1, SART3, SAV1, SC5D, SCN11A, SEH1L, SELENOP, SENP8, SERPINA6, SERPINB10, SERPINB2, SERPINE1, SERPINE2, SHISAL2A, SLC16A3, SLC1A6, SLC2A3, SLC3A1, SLC47A1, SLC4A7, SLC6A1, SLIT2, SLX4IP, SMURF1, SNRPA1, SNX24, SOAT1, SOD2, SOX4, SP110, SP140, SPECC1L, SPEF2, SPEG, SPEN, SQOR, SRI, SSTR2, STXBP3, SUGT1, SYK, SYT12, TALDO1, TARBP1, TBC1D8, TBL1X, TBX1, TDG, TGFBR2, THYN1, TIGAR, TM4SF1, TM7SF2, TMCC3, TMED10, TMEM132C, TMEM14A, TMF1, TOR1AIP1, TOX, TRAPPC6A, TSLIG3A, TTBK2, TUSC2, TXNRD2, TYMS, UBE2G1, UBE2Z, UBXN8, UCHL1, USP19, USP36, USP44, UST, VASP, VEGFC, VIPR2, VPS50, WFDC2, WIPI2, ZBED2, ZBED5, ZBTB16, ZBTB18, ZC3H15, ZCCHC12, ZDBF2, ZMAT3, ZMYND11, ZNF239, ZNF277, ZNF444, ZNF587, ZNF691

Column: ADVS-8-2101458-s013.xlsx-S_Table_8_3_GSE21032-Unnamed_221
Caption: Supporting Table 8.3  Click here for additional data file
Genes (358): ABAT, ACADL, ACTA2, ACTBL2, ACTR2, ADAM17, AFF2, AHNAK, ALAS1, ALB, AMIGO2, AMN, AQP3, AQP7, AREG, ARHGAP1, ARHGAP11B, ARHGEF12, ARHGEF4, ARHGEF6, ASAH1, ATF7IP2, ATP6V0A1, ATP8B1, AZGP1, BBS4, BCL2L11, BIRC2, BLNK, BMP1, BMP2K, C2, C3orf52, CA11, CAMSAP3, CARD10, CAST, CATSPERD, CBFA2T2, CCDC47, CCDC71, CCL2, CCL20, CCL22, CCNB2, CD3D, CD5, CD68, CD82, CDC25B, CDC42EP4, CDC45, CDH11, CDS1, CEBPB, CEBPD, CENPH, CETN3, CFD, CHRDL1, CHST9, CIT, CKB, CLCN7, CLK1, CNP, CNTNAP1, COL5A2, COPS3, COX5A, CPED1, CRABP1, CRMP1, CSAG2, CUL1, CUTA, CXCL3, DCXR, DGAT2, DLGAP4, DPF2, DSG1, DUSP14, DUSP6, DYNC2H1, EEIG1, EFNB1, EHMT2, EIF2B4, ELL2, ERAP1, ERCC4, ERLIN1, EZR, FADS2, FAM76B, FBP1, FBXL7, FBXO21, FLT1, FOXD4L1, FXYD2, FZD2, GABBR1, GAS1, GLIPR2, GLS2, GLUL, GNL1, GNMT, GNRHR, GPER1, GPSM3, H2AC18, HAGH, HDAC4, HES2, HIRIP3, HK2, HLA-DMB, HLA-DQA1, HMGB1, HMGN2, HP, HSP90AA1, HSPA1L, HSPB3, ID2, IDI1, IFT43, IKBKE, IL24, IL2RB, IL37, IL9, IMPA1, IMPA2, IMPDH2, INHBE, IRF2BPL, ISCU, ITM2A, KANK3, KCNK1, KDM5B, KICS2, KIF22, KLHDC10, KLHL12, KLHL22, LAMA5, LATS1, LCLAT1, LDLRAD4, LMO7, LPAR6, LPCAT1, LRRC31, LRRC59, LRRC8C, LSM4, LYRM7, MATN4, MBNL1, MCM4, ME1, MFSD11, MICA, MICAL1, MIEN1, MIPEP, MKI67, MPC2, MPPED2, MYD88, N4BP1, NAMPT, NCAPG2, NDC80, NDN, NDRG1, NEDD4L, NET1, NIBAN1, NIPSNAP3A, NKAIN1, NKX2-3, NLRC3, NODAL, NOL4, NPY2R, NR2C1, NSMCE1, NSMCE4A, NUDT21, NUP107, NUSAP1, OAS2, OR5B2, OR8H1, OSBPL1A, OTX2, PARK7, PC, PCBP2, PDCD2, PDGFA, PENK, PES1, PEX2, PFDN1, PFKP, PHF6, PIAS1, PIK3CB, PITPNM1, PITPNM3, PLA2G3, PLAAT3, PLAC9, PLAU, PLK2, PLOD1, PLTP, PLXNA1, PLXNB2, PMEPA1, PNISR, POLR1A, POLR1H, PPIC, PPP1CA, PPP1R3B, PRDM8, PRDX4, PRDX5, PREPL, PRR15L, PRRG1, PSMB6, PSME4, PTGER3, PTPRA, PUM3, PUS7, PXN, PYGL, QKI, RAD51C, RASL11B, RBM3, RBP1, RCHY1, RCN1, REEP3, RFESD, RHOB, RIPOR1, RMI1, RNASE2, RNF34, RPA1, RPS20, RPS23, RRAS, RSU1, RUVBL1, SAMD14, SASH1, SCFD1, SCRN1, SCUBE2, SEC62, SELL, SENP2, SERBP1, SERPINE3, SESN2, SH2B3, SH3BP5, SLC16A1, SLC1A3, SLC1A7, SLC2A9, SLC35E3, SLC41A2, SLC7A11, SLC7A3, SMPD4, SMS, SNAPC1, SNRPG, SNX13, SOX9, SPAG17, SPANXC, SPTA1, SQSTM1, SRRM1, ST18, ST6GALNAC2, STOX2, SUMO1, SYDE2, SYNGR3, TAP2, TBC1D4, TBXA2R, TERF1, TF, TFIP11, THAP11, THOC3, THUMPD1, TIMELESS, TIMP1, TIPIN, TJP3, TM4SF1, TMEM109, TNFAIP3, TNS3, TOMM40, TP53BP1, TPGS2, TRPM1, TTC17, TTC9, TTYH1, TWF2, TWSG1, TYRO3, UACA, UBQLN4, UCP2, UFD1, USP34, USP44, VAT1, VCAN, VPS33B, WAPL, WARS1, XPNPEP1, XRCC1, YTHDC2, ZAP70, ZBED4, ZBTB33, ZCCHC24, ZFPM1, ZNF22, ZNF391, ZNF555, ZNF672, ZNF696, ZNF814, ZRSR2
